Source: Rummagene, which extracts columns of genes from supplementary tables. Genes are given as human symbols even where the study used another organism, and not in the table's order.

Genes (10): UBB, SYK, PTEN, ERBB2, SMAD2, ITGB3, RAF1, PIK3R1, SNAI1, CDKN1A
Column: 12920_2025_2158_MOESM2_ESM.xlsx-Sheet1-Target_Gene

Paper: PMC12090393
